Paper: PMC8505486 (part 2 of 2)
Gene lists read by software from the paper's tables and supplementary files (Rummagene). Names were converted to human gene symbols, whatever the organism studied; row order is not kept.

Column: 42003_2021_2668_MOESM3_ESM.xlsx-CAR_E_q_0_1-sequence_name
Caption: The preceding data suggested that IWS**1**  Supplementary Data 1
Genes (983): AATF ABHD16B ACKR5 ACSS3 ACTBL2 ACTL7B ACTL9 ACTRT2 ACY1 ADCY4 ADCY9 ADO ADRA2A ADRA2B ADRB1 ADRB2 ADRB3 AJM1 ALPK2 AMIGO3 ANKRD40CL ANKRD63 ANP32D APBA1 ARHGAP27 ARL2 ARL4C ASCL4 ATOH1 ATP5F1D ATXN7L3B B2M B3GALT1 B3GALT4 B3GALT6 B3GNT4 BAHCC1 BAP1 BARX2 BATF2 BBIP1 BCAR1 BECN2 BHLHA15 BHLHA9 BHLHE22 BHLHE23 BOD1L2 BORCS6 BORCS8 BRD3OS BTBD2 C10orf62 C11orf68 C11orf96 C15orf62 C16orf95 C19orf73 C20orf144 C2orf81 C3orf80 C6orf120 C8orf48 CALML3 CALML5 CAPN12 CAPNS2 CATSPERH CBLL2 CCDC106 CCDC182 CCDC184 CCDC185 CCDC54 CCDC71L CCDC8 CCDC85B CCDC87 CCDC89 CCER1 CCIN CCL4 CCRL2 CCT8L2 CD248 CDC14C CDC50B CDK5R2 CDY1 CDY1B CDY2A CDY2B CEBPA CEBPB CEBPD CEMP1 CENPB CENPVL1 CENPVL2 CENPVL3 CETN1 CFAP184 CH25H CHAMP1 CHMP1B CHRM4 CHST14 CHST4 CITED4 CLDN17 CLDN22 CLDN23 CLDN24 CLDN25 CLDN3 CLDN34 CLDN4 CLDN9 CLEC14A COX4I1 CPT2 CSNK2A3 CSTB CSTF2T CTAGE1 CXCR4 CYFIP1 CYP8B1 CYSLTR2 DCAF12L2 DCAF4L1 DCAF8L1 DCANP1 DCHS2 DCTN5 DDI1 DDX28 DEAF1 DHRS11 DIO3 DMRT3 DNAJB7 DNAJC30 DOLK DPM3 DRAP1 DRD5 DUSP21 DUX4 EID3 EIF2S3B ELOA2 EMC8 EPM2AIP1 EPPK1 ERAS ERVFRD-1 ERVV-1 ERVW-1 EXOC8 EXOSC6 EZHIP F8A1 F8A2 F8A3 FAM181B FAM43A FAM43B FAM50B FANCF FBLL1 FEM1A FFAR1 FFAR2 FFAR3 FGL2 FIBIN FITM1 FLOT1 FNDC10 FNDC11 FOXC1 FOXC2 FOXD1 FOXD2 FOXD3 FOXD4 FOXD4L1 FOXD4L3 FOXD4L4 FOXD4L5 FOXD4L6 FOXE1 FOXE3 FOXL1 FOXL2 FOXQ1 FOXR2 FOXS1 FRAT1 FRAT2 FSCB FTHL17 FTMT FUT4 FUT5 FZD1 FZD10 FZD2 FZD7 FZD8 FZD9 G6PC3 GALNT4 GAPT GARIN4 GAS1 GCNT4 GHSR GJB2 GJD3 GK3 GLI4 GLUD2 GMCL2 GNG14 GNL1 GOLGA8K GOLGA8N GP5 GPR119 GPR12 GPR148 GPR150 GPR152 GPR25 GPR27 GPR31 GPR32 GPR42 GPR45 GPR62 GPR84 GPRIN2 GPRIN3 GRK1 GSPT2 GSTT1 GTSF1L H1-0 H1-1 H1-10 H1-4 H2AB1 H2AB2 H2AB3 H2AC11 H2AC25 H2AC7 H2AJ H2AX H2BC11 H2BC12 H2BC12L H2BC14 H2BC15 H2BC17 H2BC18 H2BC26 H2BC3 H2BC5 H2BC9 H3-4 H3-5 H3-7 H3C11 H3C13 H3C14 H3C15 H3C2 H3C3 H3C4 H3C6 H3C7 H3C8 H3Y1 HAMP HCAR1 HCAR2 HCAR3 HDGFL1 HES5 HEXIM1 HNRNPA0 HNRNPCL4 HOXB1 HPDL HPS6 HRCT1 HRH2 HS6ST3 HSBP1L1 HSPA1A HSPA1B HSPA2 HSPA6 HSPB3 HTR1A HTR1B HUS1B ID1 IER2 IER3 IER5L IFITM10 IFNA1 IFNA13 IFNA2 IFNA21 IFNA5 IFNA6 IFNA8 IFNB1 IFNW1 IFT70A IGIP IMP3 INAFM1 INAFM2 INSM1 INSM2 IRF2BP1 IRF2BPL IRGQ ITPRIPL1 ITPRIPL2 JUN JUND KBTBD13 KBTBD6 KBTBD7 KCNA10 KCNA3 KCNA5 KCNE5 KCNF1 KCNJ11 KCTD11 KCTD12 KDM4D KDM4E KIF2B KIF4B KLF14 KLHDC7A KLHDC7B KLHL34 KLHL9 KLLN KPLCE KPRP KRT16 KRTAP1-1 KRTAP1-3 KRTAP1-4 KRTAP1-5 KRTAP10-1 KRTAP10-10 KRTAP10-11 KRTAP10-12 KRTAP10-2 KRTAP10-3 KRTAP10-4 KRTAP10-5 KRTAP10-7 KRTAP10-8 KRTAP10-9 KRTAP12-1 KRTAP12-2 KRTAP12-4 KRTAP13-1 KRTAP13-2 KRTAP13-3 KRTAP13-4 KRTAP16-1 KRTAP17-1 KRTAP19-2 KRTAP2-1 KRTAP2-2 KRTAP2-3 KRTAP2-4 KRTAP20-1 KRTAP23-1 KRTAP24-1 KRTAP26-1 KRTAP27-1 KRTAP3-1 KRTAP3-2 KRTAP3-3 KRTAP4-1 KRTAP4-11 KRTAP4-12 KRTAP4-2 KRTAP4-3 KRTAP4-5 KRTAP4-6 KRTAP4-7 KRTAP4-8 KRTAP4-9 KRTAP5-1 KRTAP5-10 KRTAP5-11 KRTAP5-2 KRTAP5-3 KRTAP5-4 KRTAP5-5 KRTAP5-6 KRTAP5-7 KRTAP5-8 KRTAP5-9 KRTAP9-1 KRTAP9-2 KRTAP9-3 KRTAP9-4 KRTAP9-6 KRTAP9-7 KRTAP9-8 KRTAP9-9 KTI12 LCE1A LCE1B LCE3A LCE3B LCE3C LCMT2 LDOC1 LENEP LENG9 LINGO3 LOC100996750 LOC102723532 LOC102724334 LOC107987545 LOC112267897 LRRC10 LRRC10B LRRC30 LTB4R2 LY6D MAB21L1 MAB21L2 MAF MAFA MAFB MAGEB3 MAGEE1 MAGEE2 MAGEF1 MAGEL2 MAP10 MAP3K11 MAPT MAS1 MBD3L1 MC1R MC3R MC4R MC5R MED13 MED13L MEX3B MFSD6L MGAT2 MICAL3 MISP3 MKRN3 MLLT6 MLYCD MOCS3 MOS MPC1L MPEG1 MRGPRD MRGPRG MRGPRX4 MT-ATP6 MT-CYB MT-ND2 MT-ND5 MT1F MT1HL1 MT1X MT2A MT3 MYO18A MZF1 NACA2 NANOGP8 NANOS1 NANOS2 NAP1L3 NCBP2AS2 NDN NEFL NEUROD2 NEUROG1 NHLH2 NHLRC1 NKAPL NKPD1 NLRP2B NOG NPAP1 NPB NPBWR2 NPIPA5 NPIPA9 NRARP NSMCE3 NTF4 NTHL1 NUDT4B NXPH3 OLIG2 OLIG3 OMG OMP OR10A3 OR10A4 OR10C1 OR10G6 OR10G8 OR10G9 OR10H1 OR10H2 OR10H4 OR10H5 OR10J4 OR10J5 OR10P1 OR10Q1 OR10R2 OR10T2 OR10V1 OR10W1 OR11A1 OR11H4 OR11L1 OR12D2 OR13C4 OR13C5 OR13J1 OR14I1 OR1A2 OR1B1 OR1C1 OR1D4 OR1E1 OR1E2 OR1F1 OR1G1 OR1I1 OR1J1 OR1J2 OR1K1 OR1L1 OR1L3 OR1L4 OR1L6 OR1M1 OR1N1 OR1N2 OR1Q1 OR2A12 OR2A14 OR2A2 OR2A25 OR2A4 OR2A5 OR2A7 OR2AK2 OR2AT4 OR2C1 OR2D2 OR2F2 OR2G2 OR2G3 OR2H1 OR2H2 OR2L2 OR2L8 OR2M3 OR2M5 OR2M7 OR2S2 OR2T10 OR2T2 OR2T29 OR2T3 OR2T34 OR2T4 OR2T5 OR2W3 OR2Y1 OR3A1 OR3A2 OR3A3 OR4A47 OR4A5 OR4C12 OR4C3 OR4C46 OR4C5 OR4D11 OR4D2 OR4D6 OR4E1 OR4F16 OR4F21 OR4F29 OR4F3 OR4N2 OR4N4 OR51A2 OR51B2 OR51B4 OR51F2 OR51M1 OR51T1 OR51V1 OR52B2 OR52B6 OR52E2 OR52I1 OR52I2 OR52M1 OR52N5 OR56A1 OR56A4 OR56A5 OR5A2 OR5AC2 OR5AN1 OR5AU1 OR5B12 OR5B17 OR5B2 OR5C1 OR5D14 OR5H14 OR5I1 OR5K3 OR5K4 OR5L1 OR5L2 OR5M1 OR5P3 OR5T2 OR6B3 OR6C4 OR6C65 OR6C76 OR6S1 OR6T1 OR6V1 OR6X1 OR7A5 OR7C1 OR7C2 OR7D2 OR7D4 OR7E24 OR7G1 OR7G3 OR8A1 OR8B4 OR8B8 OR8D1 OR8D4 OR8J1 OR8K1 OR8S1 OR8U8 OR9G1 OR9G9 OR9K2 OR9Q1 OTUD1 OTUD6A OXCT2 OXER1 OXLD1 P2RY4 PABIR1 PABPC3 PAPOLB PAQR9 PCDH10 PCDHA1 PCDHA10 PCDHA11 PCDHA12 PCDHA13 PCDHA2 PCDHA3 PCDHA5 PCDHA7 PCDHA8 PCDHA9 PCDHAC1 PCDHAC2 PCDHB10 PCDHB11 PCDHB12 PCDHB14 PCDHB15 PCDHB16 PCDHB2 PCDHB3 PCDHB4 PCDHB5 PCDHB6 PCDHB7 PCDHB8 PCDHB9 PCDHGA1 PCDHGA10 PCDHGA11 PCDHGA12 PCDHGA3 PCDHGA4 PCDHGA5 PCDHGA6 PCDHGA7 PCDHGA8 PCDHGB1 PCDHGB2 PCDHGB3 PCDHGB4 PCDHGB5 PCDHGB6 PCDHGB7 PCDHGC4 PCDHGC5 PEX39 PGA4 PGAM4 PGBD4 PGK2 PGLS PGM2L1 PIGC PIGM PKDREJ PLEKHM1 PLIN5 PLPP6 PNMA1 PNMA8B POM121L12 POM121L2 POU3F1 POU3F2 POU3F3 POU3F4 POU5F2 PPP1R15A PPP1R2B PPP1R3D PPP1R3G PPP3R2 PPP4R3C PRKACG PRLHR PRM3 PRMT6 PROB1 PROP1 PRR18 PRR22 PRR23A PRR23B PRR23C PRR29 PRSS27 PSAPL1 PSMB11 PSPN PTGIR PURA PURB RAB40A RAB40AL RAB6C RAB6D RANBP6 RAP2B RASSF10 RBM15B RBMXL3 RGS9BP RHOB RIMBP3 RIMBP3B RIMBP3C RIOX1 RIPPLY2 RNASE10 RNASE8 RNF113A RNF186 RNF222 RNF225 RNF227 RNF26 RNH1 RPA4 RPL37A RPP25 RPRM RPRML RPS5 RRAGA RTL5 RTL8A RUVBL1 RXFP3 RXFP4 S1PR3 S1PR4 SCAMP4 SCARB2 SDHAF1 SERTAD2 SF3B5 SFT2D3 SKIC8 SLC10A5 SLC18A3 SLC25A24 SLC27A5 SLC35G3 SLC35G4 SLC35G5 SLC9A3 SLITRK1 SLITRK2 SMIM22 SMIM32 SNTB2 SOCS1 SOCS5 SOWAHA SOWAHB SOWAHC SOWAHD SOX11 SOX12 SOX14 SOX15 SOX2 SOX21 SOX3 SOX4 SPAAR SPATA31H1 SPIN2A SPPL2C SPRR1A SPRR2B SPRY4 SPTSSB SPZ1 SRRM5 SRSF8 SRSF9 SSTR4 SSTR5 STH STRADA SUMO4 SUPT20HL2 SYNGR2 TAAR2 TAAR5 TAAR6 TAAR8 TACSTD2 TAF15 TAF1L TAF4 TAF7 TAS2R1 TAS2R16 TAS2R38 TAS2R39 TAS2R4 TAS2R40 TAS2R41 TAS2R8 TAS2R9 TBCC TCF20 TDRD15 TEDDM1 TEX13C TEX13D TEX44 THAP11 THBD TIGD1 TIGD2 TIGD5 TIMM44 TIPE1 TKTL2 TLNRD1 TLR2 TMEM121B TMEM158 TMEM179 TMEM185B TMEM200C TMEM203 TMEM229A TMEM255B TMEM271 TMEM81 TMEM86B TNFRSF13B TNFSF15 TNP2 TPBGL TPGS1 TRAM1L1 TRAPPC12 TRAPPC2B TRIL TRIM31 TSPYL1 TSPYL5 TSSK2 TTC34 TTC9B TUSC1 TYW2 UBE2L5 UBE2NL UBL4B UBQLN2 UBQLNL UQCC2 UQCRHL USP17L1 USP17L2 USP17L3 USP17L4 USP17L8 UTP3 VN1R1 VN1R2 VPS53 WFIKKN1 XYLT2 YY2 ZBTB42 ZBTB43 ZCCHC2 ZCCHC3 ZFP82 ZNF224 ZNF407 ZNF578 ZNF580 ZNF594 ZNF611 ZNF623 ZNF628 ZNF80 ZNF852 ZNHIT2 ZNRF4 ZXDB
